Paper: PMC10354027 (part 2 of 2)
Source: Rummagene, which extracts columns of genes from supplementary tables. Genes are given as human symbols even where the study used another organism, and not in the table's order.

Column: 41467_2023_39765_MOESM11_ESM.xlsx-3b-Protein
Genes (107): ADA ADAMTS13 ADAMTS16 APEX1 ARNT ATP5PO ATP6V1D BCAN BCL2L11 BGN CALCOCO1 CCL2 CCL27 CD22 CD244 CD33 CD34 CD5 CD6 CDH17 CDH3 CEACAM5 CELA3A CHRDL2 CNTN5 CPB1 CRTAC1 CST5 CXCL13 CXCL6 CXCL9 DCXR DLK1 DNAJB8 DNER DPT FAP FCER2 FCGR3B FCRL1 FCRL2 FKBP1B FKBP4 FLT3 FLT3LG FOLR3 GCG GFAP GLO1 HAGH HS6ST1 ICAM2 ICAM3 ICAM4 ICOSLG IGFBP1 IL18RAP IL1RAP IL20 IL5 ITGB2 KLK12 LAG3 LAMP2 LCN2 LPL LSM1 LTA4H LY75 MMP12 MMP9 MUC16 MZB1 NEFL NME3 NPM1 PADI4 PAEP PGLYRP1 PLA2G10 PLA2G7 PLAT PLXNB2 PRDX5 PRDX6 PRTG PSG1 PSPN QPCT RGMA RUVBL1 SERPINA11 SERPINA9 SLAMF7 SSC5D STC1 TCL1A TFRC TNFRSF10C TNFSF10 TNFSF13B TRIM5 VEGFD VTCN1 WFDC2 WFIKKN1 WFIKKN2

Column: 41467_2023_39765_MOESM11_ESM.xlsx-3c-Assay
Genes (12): CD244 CEACAM5 CNTN5 CXCL9 DNER GFAP GLO1 PAEP PLAT PRDX5 PRTG TCL1A

Column: 41467_2023_39765_MOESM11_ESM.xlsx-5a-Protein; 41467_2023_39765_MOESM7_ESM.xlsx-Sheet1-Protein
Caption: the analyzed cancers. The following inclusion criteria were used: (i) proteins with more than **5**  Supplementary data 5
Genes (83): ABHD14B ACP5 ADAMTS13 ADAMTS8 AFP AGER ANXA11 AREG BCAN BCL2L11 BPIFB1 BTC CCL20 CD22 CD244 CD34 CD6 CDH17 CDH3 CEACAM5 CHRDL2 CLEC7A CLMP CNTN5 COL9A1 CRNN CRTAC1 CXCL13 CXCL17 CXCL6 CXCL9 DCXR DNER DPT F3 FAP FCER2 FCGR3B FCRL2 FKBP1B FLT3 GFAP GLO1 GZMB HSD11B1 ICAM4 IL18RAP IL20 LAMP3 LAP3 LBP LGALS4 LPL LSM1 LYPD3 MFAP5 MLN MMP12 MSMB MTPN MZB1 OXT PADI4 PAEP PLAT PRDX5 PRDX6 PRTG SCGB3A2 SDC4 SELE SERPINA9 SFTPD SLAMF7 SPINK5 SSC5D STC1 TCL1A TFPI2 TFRC TNFSF10 TNFSF13B TRAF2

Column: 41467_2023_39765_MOESM11_ESM.xlsx-S1c-Assay
Genes (1412): AARSD1 ABHD14B ABL1 ACAA1 ACAN ACE2 ACOX1 ACP5 ACP6 ACTA2 ACVRL1 ACY1 ADA ADA2 ADAM15 ADAM22 ADAM23 ADAM8 ADAMTS13 ADAMTS15 ADAMTS16 ADAMTS8 ADCYAP1R1 ADGRB3 ADGRE2 ADGRE5 ADGRG1 ADGRG2 ADH4 ADM AFP AGER AGR2 AGR3 AGRN AGRP AGXT AHCY AHSP AIF1 AIFM1 AK1 AKR1B1 AKR1C4 AKT1S1 AKT3 ALCAM ALDH1A1 ALDH3A1 ALPP AMBN AMBP AMFR AMIGO2 AMN AMY2A AMY2B ANG ANGPT1 ANGPT2 ANGPTL1 ANGPTL2 ANGPTL3 ANGPTL4 ANGPTL7 ANKRD54 ANPEP ANXA10 ANXA11 ANXA3 ANXA4 AOC1 AOC3 APBB1IP APEX1 APLP1 APOH APOM APP APRT AREG ARG1 ARHGAP1 ARHGAP25 ARHGEF12 ARID4B ARNT ARSA ARSB ART3 ASAH2 ASGR1 ATF2 ATG4A ATOX1 ATP5IF1 ATP5PO ATP6AP2 ATP6V1F ATXN10 AXIN1 AXL AZU1 B4GALT1 B4GAT1 BACH1 BAG3 BAG6 BAIAP2 BANK1 BAX BCAM BCAN BCL2L11 BCR BGN BID BIN2 BLMH BLVRB BMP4 BMP6 BOC BPIFB1 BRK1 BSG BST1 BST2 BTC BTN2A1 BTN3A2 C19orf12 C1QA C1QTNF1 C2 C2CD2L C4BPB CA1 CA11 CA12 CA13 CA14 CA2 CA3 CA4 CA5A CA6 CA9 CALB1 CALB2 CALCA CALCOCO1 CAMKK1 CANT1 CAPG CARHSP1 CASP1 CASP10 CASP2 CASP3 CASP8 CBLIF CBLN4 CC2D1A CCDC80 CCL11 CCL13 CCL14 CCL15 CCL16 CCL17 CCL18 CCL19 CCL2 CCL20 CCL21 CCL22 CCL23 CCL24 CCL25 CCL26 CCL27 CCL28 CCL3 CCL4 CCL5 CCL7 CCL8 CCN1 CCN2 CCN3 CCN4 CCN5 CCS CCT5 CD109 CD14 CD160 CD163 CD164 CD177 CD1C CD200 CD200R1 CD207 CD209 CD22 CD244 CD27 CD274 CD276 CD28 CD2AP CD300C CD300E CD300LF CD300LG CD302 CD33 CD34 CD38 CD4 CD40 CD40LG CD46 CD48 CD5 CD55 CD58 CD59 CD6 CD63 CD69 CD70 CD74 CD79B CD83 CD84 CD8A CD93 CD99 CD99L2 CDC27 CDC37 CDCP1 CDH1 CDH15 CDH17 CDH2 CDH3 CDH5 CDH6 CDHR1 CDHR2 CDHR5 CDKN1A CDKN2D CDNF CDON CDSN CEACAM1 CEACAM21 CEACAM5 CEACAM8 CEBPB CELA3A CEP164 CEP20 CEP43 CERT1 CES1 CES2 CES3 CETN2 CFC1 CGA CGREF1 CHAC2 CHGB CHI3L1 CHIT1 CHL1 CHMP1A CHRDL1 CHRDL2 CIAPIN1 CKAP4 CLC CLEC10A CLEC11A CLEC14A CLEC1A CLEC1B CLEC4A CLEC4C CLEC4D CLEC4G CLEC5A CLEC6A CLEC7A CLIP2 CLMP CLPP CLPS CLSTN1 CLSTN2 CLTA CLUL1 CNDP1 CNPY2 CNPY4 CNST CNTN1 CNTN2 CNTN3 CNTN4 CNTN5 CNTNAP2 COL18A1 COL1A1 COL4A1 COL6A3 COL9A1 COLEC12 COMP COMT COPE CORO1A COX5B CPA1 CPA2 CPB1 CPE CPM CPPED1 CPVL CPXM1 CR2 CRACR2A CRADD CREG1 CRELD2 CRH CRHBP CRHR1 CRIM1 CRIP2 CRIPTO CRISP2 CRKL CRLF1 CRNN CRTAC1 CRTAM CRX CSF1 CSF2RA CSF3 CST3 CST5 CST6 CST7 CSTB CTF1 CTRB1 CTRC CTSB CTSC CTSD CTSF CTSH CTSL CTSO CTSS CTSV CTSZ CX3CL1 CXADR CXCL1 CXCL10 CXCL11 CXCL12 CXCL13 CXCL14 CXCL16 CXCL17 CXCL3 CXCL5 CXCL6 CXCL8 CXCL9 DAB2 DAG1 DAPP1 DARS1 DBI DBNL DCBLD2 DCN DCTN1 DCTN2 DCTN6 DCTPP1 DCXR DDAH1 DDC DDR1 DECR1 DFFA DIABLO DKK1 DKK3 DKK4 DKKL1 DLK1 DLL1 DNAJA2 DNAJB1 DNAJB8 DNER DNMBP DNPH1 DOK2 DPEP1 DPEP2 DPP10 DPP4 DPP6 DPP7 DPT DPY30 DRAXIN DRG2 DSC2 DSG2 DSG3 DSG4 DTX3 DUOX2 DUSP3 EBAG9 ECE1 EDA2R EDAR EDIL3 EFEMP1 EFNA1 EFNA4 EGF EGFL7 EGFR EGLN1 EIF4B EIF4EBP1 EIF4G1 EIF5A ELOA ENAH ENG ENO1 ENO2 ENPP2 ENPP5 ENPP7 ENTPD2 ENTPD5 ENTPD6 EPCAM EPHA1 EPHA10 EPHA2 EPHB4 EPHB6 EPHX2 EPO EPS8L2 ERBB2 ERBB3 ERBB4 ERBIN EREG ERP44 ESAM ESM1 EZR F11R F2R F3 F7 F9 FABP1 FABP2 FABP4 FABP5 FABP6 FABP9 FADD FAM3B FAM3C FAP FAS FASLG FBP1 FCAR FCER2 FCGR2A FCGR2B FCGR3B FCN2 FCRL1 FCRL2 FCRL3 FCRL5 FCRL6 FCRLB FEN1 FETUB FGF19 FGF2 FGF21 FGF23 FGF5 FGFBP1 FGFR2 FGR FHIT FIS1 FKBP4 FKBP5 FLI1 FLRT2 FLT1 FLT3 FLT3LG FLT4 FMNL1 FOLR1 FOLR2 FOLR3 FOXO1 FOXO3 FRZB FST FSTL3 FUCA1 FURIN FUS FUT8 FXN FXYD5 FYB1 GAL GALNT10 GALNT2 GALNT3 GALNT7 GAS6 GBP2 GBP4 GCG GCNT1 GDF15 GDF2 GDNF GFAP GFER GFOD2 GFRA1 GFRA2 GFRA3 GGA1 GGH GGT1 GGT5 GH1 GH2 GHRHR GHRL GKN1 GLB1 GLO1 GLOD4 GLRX GLT8D2 GMPR GNE GNLY GOLM2 GOPC GP1BA GP2 GP6 GPA33 GPC1 GPC5 GPKOW GPNMB GPR37 GRAP2 GRK5 GRN GRPEL1 GSAP GSTA1 GSTA3 GSTP1 GUCA2A GUSB GYS1 GZMA GZMB GZMH HAGH HAO1 HARS1 HAVCR1 HAVCR2 HBEGF HBQ1 HCLS1 HDGF HEBP1 HEXIM1 HGF HGS HLA-DRA HLA-E HMBS HMOX1 HMOX2 HNMT HNRNPK HPCAL1 HPGDS HS3ST3B1 HS6ST1 HSD11B1 HSP90B1 HSPA1A HSPB1 HSPB6 HSPG2 HTRA2 HYAL1 HYOU1 ICA1 ICAM1 ICAM2 ICAM3 ICAM4 ICAM5 ICOSLG IDI2 IDS IDUA IFNG IFNGR1 IFNGR2 IFNL1 IFNLR1 IGF1R IGF2R IGFBP1 IGFBP2 IGFBP3 IGFBP4 IGFBP6 IGFBP7 IGFBPL1 IGSF3 IGSF8 IKBKG IKZF2 IL10 IL10RA IL10RB IL11 IL12B IL12RB1 IL13 IL13RA1 IL15 IL15RA IL16 IL17A IL17C IL17D IL17F IL17RA IL17RB IL18 IL18BP IL18R1 IL18RAP IL19 IL1B IL1R1 IL1R2 IL1RAP IL1RN IL20 IL20RA IL22RA1 IL24 IL2RA IL2RB IL32 IL33 IL33R IL34 IL36R IL3RA IL4R IL5 IL5RA IL6 IL6R IL6ST IL7 IL7R ILKAP IMPA1 ING1 INHBC INPP1 INPPL1 IPCEF1 IQGAP2 IRAG2 IRAK1 IRAK4 ISLR2 ISM1 ITGA11 ITGA5 ITGA6 ITGAM ITGAV ITGB1 ITGB1BP1 ITGB1BP2 ITGB2 ITGB5 ITGB6 ITGB7 ITIH3 ITM2A IVD JAM2 JCHAIN JUN KAZALD1 KCNIP4 KDR KEL KIFBP KIR2DL3 KIR3DL1 KIRREL2 KIT KITLG KLB KLK1 KLK10 KLK11 KLK12 KLK13 KLK14 KLK4 KLK6 KLK8 KLRB1 KLRD1 KRT14 KRT18 KRT19 KRT5 KYAT1 KYNU L1CAM LACTB2 LAG3 LAIR1 LAIR2 LAMA4 LAMP2 LAMP3 LAP3 LAT LAT2 LAYN LBP LBR LCN2 LDLR LEFTY2 LEP LEPR LGALS1 LGALS3 LGALS4 LGALS8 LGALS9 LGMN LHB LHPP LIF LIFR LILRA2 LILRA5 LILRB1 LILRB2 LILRB4 LILRB5 LPCAT2 LPL LPO LRIG1 LRP1 LRP11 LRPAP1 LRRC25 LRRN1 LSM1 LSP1 LTA LTA4H LTBP2 LTBP3 LTBR LTO1 LXN LY6D LY75 LY9 LY96 LYAR LYN LYPD1 LYPD3 LYPD8 MAD1L1 MAEA MANF MANSC1 MAP2K6 MAP3K5 MAP4K5 MAPK9 MAPT MARCO MASP1 MATN2 MATN3 MAVS MAX MB MCAM MCFD2 MDGA1 MDK MED18 MEGF10 MEGF9 MEP1B MEPE MERTK MESD MET METAP1 METAP1D METAP2 MFAP3 MFAP5 MFGE8 MGLL MGMT MIA MIF MILR1 MITD1 MLN MME MMP1 MMP10 MMP12 MMP13 MMP3 MMP7 MMP8 MMP9 MNDA MOG MPHOSPH8 MPI MPIG6B MPO MSLN MSMB MSR1 MSRA MSTN MUC13 MVK MYO9B MYOC MZB1 MZT1 NAAA NADK NAMPT NBL1 NBN NCAM1 NCAM2 NCAN NCF2 NCK2 NCLN NCR1 NCS1 NDRG1 NDUFS6 NECTIN2 NECTIN4 NEFL NELL1 NELL2 NFASC NFATC1 NFKBIE NID1 NID2 NINJ1 NME3 NMNAT1 NOMO1 NOS1 NOS3 NOTCH1 NOTCH3 NPDC1 NPM1 NPPB NPPC NPTN NPTX1 NPTXR NPY NRCAM NRP1 NRP2 NRTN NSFL1C NT5C3A NT5E NTF3 NTF4 NTRK2 NTRK3 NUB1 NUCB2 NUDC NUDT2 NUDT5 NXPH1 OBP2B ODAM OGFR OGN OLR1 OMD OMG OPTC OSCAR OSM OSMR OXT P4HB PADI2 PADI4 PAEP PAG1 PAK4 PAM PAMR1 PAPPA PARK7 PARP1 PBLD PCDH1 PCDH17 PCOLCE PCSK9 PDCD1 PDCD1LG2 PDCD5 PDCD6 PDGFA PDGFB PDGFC PDGFRA PDGFRB PDLIM7 PDP1 PEAR1 PEBP1 PECAM1 PFDN2 PFKFB2 PGF PGLYRP1 PHOSPHO1 PI3 PIGR PIK3AP1 PIK3IP1 PILRA PILRB PKLR PLA2G10 PLA2G15 PLA2G1B PLA2G2A PLA2G4A PLA2G7 PLAT PLAU PLAUR PLIN1 PLIN3 PLPBP PLTP PLXDC1 PLXNA4 PLXNB2 PLXNB3 PM20D1 PMVK PNLIPRP2 PNPT1 PODXL PODXL2 POLR2F PON2 PON3 PPCDC PPIB PPME1 PPP1R12A PPP1R2 PPP1R9B PPP3R1 PPY PQBP1 PRCP PRDX1 PRDX3 PRDX5 PRDX6 PREB PRELP PRKAB1 PRKAR1A PRKCQ PRKRA PRL PROC PROK1 PRSS2 PRSS27 PRSS8 PRTFDC1 PRTG PRTN3 PSG1 PSIP1 PSMA1 PSMD9 PSME1 PSME2 PSMG3 PSPN PSRC1 PTGDS PTH1R PTK7 PTN PTPN1 PTPN6 PTPRF PTPRM PTPRN2 PTPRS PTS PTX3 PVALB PVR PXN QDPR QPCT RAB37 RAB6A RAB6B RABEPK RABGAP1L RAD23B RARRES1 RARRES2 RASSF2 RBKS RBP2 RBP5 RCOR1 REG1A REG1B REG3A REG4 RELT REN RET RETN RGMA RGMB RHOC RIGI RILP RNASE3 RNASET2 RNF41 ROBO1 ROBO2 ROR1 RP2 RRM2 RRM2B RSPO1 RSPO3 RTBDN RTN4R RUVBL1 RWDD1 S100A11 S100A12 S100A16 S100A4 S100P SAMD9L SCAMP3 SCARA5 SCARB1 SCARB2 SCARF1 SCARF2 SCG2 SCG3 SCGB1A1 SCGB3A2 SCGN SCLY SCP2 SCRN1 SDC1 SDC4 SELE SELP SELPLG SEMA3F SEMA4C SEMA4D SEMA7A SEPTIN9 SERPINA11 SERPINA12 SERPINA9 SERPINB1 SERPINB5 SERPINB6 SERPINB8 SERPINB9 SERPINE1 SESTD1 SETMAR SEZ6L SEZ6L2 SF3B4 SFRP1 SFTPA1 SFTPA2 SFTPD SH2B3 SH2D1A SHMT1 SIAE SIGLEC1 SIGLEC10 SIGLEC15 SIGLEC5 SIGLEC6 SIGLEC7 SIGLEC9 SIRPA SIRPB1 SIRT2 SIRT5 SIT1 SKAP1 SKAP2 SLAMF1 SLAMF6 SLAMF7 SLAMF8 SLC16A1 SLC27A4 SLC39A14 SLC39A5 SLIT2 SLITRK2 SLITRK6 SMAD1 SMAD5 SMARCA2 SMOC1 SMOC2 SMPD1 SMPDL3A SNAP23 SNAP29 SNCG SNX9 SOD1 SOD2 SORCS2 SORD SORT1 SOST SPARC SPARCL1 SPINK1 SPINK4 SPINK5 SPINK6 SPINT1 SPINT2 SPOCK1 SPON1 SPON2 SPP1 SPRY2 SRC SRP14 SRPK2 SSB SSC4D SSC5D ST3GAL1 ST6GAL1 STAMBP STAT5B STC1 STC2 STIP1 STK11 STK4 STX16 STX4 STX6 STX8 SUGT1 SULT1A1 SULT2A1 SUMF2 SUSD1 SUSD2 TACC3 TACSTD2 TAFA5 TANK TARBP2 TBC1D17 TBC1D23 TBC1D5 TBCB TBCC TBL1X TCL1A TCN2 TDRKH TEK TFF1 TFF2 TFF3 TFPI TFPI2 TFRC TGFA TGFB1 TGFBI TGFBR2 TGFBR3 TGM2 THBD THBS2 THBS4 THOP1 THPO THY1 TIA1 TIE1 TIGAR TIMD4 TIMP1 TIMP3 TIMP4 TINAGL1 TJAP1 TLR3 TMPRSS15 TMPRSS5 TMSB10 TNC TNF TNFAIP8 TNFRSF10A TNFRSF10B TNFRSF10C TNFRSF11A TNFRSF11B TNFRSF12A TNFRSF13B TNFRSF13C TNFRSF14 TNFRSF19 TNFRSF1A TNFRSF1B TNFRSF21 TNFRSF4 TNFRSF6B TNFRSF8 TNFRSF9 TNFSF10 TNFSF11 TNFSF12 TNFSF13 TNFSF13B TNFSF14 TNR TNXB TPMT TPP1 TPPP3 TPSAB1 TRAF2 TREM2 TREML2 TRIAP1 TRIM21 TRIM5 TSHB TSLP TSPAN1 TST TXLNA TXNDC15 TXNDC5 TXNRD1 TYMP TYRO3 UBAC1 ULBP2 UMOD USO1 USP8 UXS1 VAMP5 VASN VAT1 VCAM1 VCAN VEGFA VEGFC VEGFD VMO1 VNN2 VPS37A VPS53 VSIG4 VSIR VSTM1 VSTM2L VTA1 VTCN1 VWA1 VWC2 VWF WARS1 WASF1 WASF3 WFDC12 WFDC2 WFIKKN1 WFIKKN2 WIF1 WNT9A WWP2 XCL1 XG XPNPEP2 YES1 YTHDF3 ZBTB16 ZBTB17

Column: 41467_2023_39765_MOESM11_ESM.xlsx-S2a-Protein; 41467_2023_39765_MOESM11_ESM.xlsx-S2b-Protein
Genes (482): ABHD14B ACP5 ACP6 ADA ADAMTS13 ADAMTS15 ADAMTS16 ADAMTS8 ADCYAP1R1 ADGRG1 ADGRG2 AFP AGER AGR2 AGR3 AGXT AHSP AKR1C4 ALDH3A1 ALPP AMY2A ANG ANGPT2 ANGPTL2 ANGPTL7 ANKRD54 ANXA10 ANXA11 AOC1 APEX1 APLP1 APOH APP AREG ARG1 ARNT ATP5PO ATP6V1D ATXN10 B4GALT1 B4GAT1 BCAN BCL2L11 BGN BID BMP4 BOC BPIFB1 BTC C19orf12 C1QA C2CD2L CA1 CA11 CA3 CA6 CALB2 CALCOCO1 CAPG CCL16 CCL19 CCL2 CCL20 CCL21 CCL26 CCL27 CCL7 CCN5 CD160 CD177 CD200 CD207 CD22 CD244 CD2AP CD33 CD34 CD48 CD5 CD6 CD70 CD74 CD79B CD8A CD93 CDH17 CDH2 CDH3 CDHR1 CDHR2 CDON CDSN CEACAM21 CEACAM5 CELA3A CES1 CES3 CGA CHRDL2 CLEC1B CLEC4A CLEC7A CLMP CLPS CLSTN1 CNPY2 CNST CNTN2 CNTN3 CNTN5 CNTNAP2 COL4A1 COL9A1 COMP CORO1A CPA1 CPB1 CPPED1 CPVL CRISP2 CRNN CRTAC1 CRX CSF1 CSF3 CST5 CTRB1 CTSB CTSD CTSH CTSO CTSV CXCL13 CXCL17 CXCL6 CXCL8 CXCL9 DAPP1 DCTN2 DCXR DDC DDR1 DKK3 DKK4 DNAJB8 DNER DPEP2 DPT DSG3 DUSP3 ECE1 EDIL3 ELOA ENPP5 ENPP7 ENTPD2 EPHA1 EPHA10 EPHX2 EPO EPS8L2 ERBB2 ERBB4 F3 FABP2 FABP4 FABP5 FAM3B FAP FASLG FBP1 FCAR FCER2 FCGR2A FCGR3B FCN2 FCRL1 FCRL2 FCRL5 FEN1 FGF21 FGF23 FGF5 FGFR2 FGR FKBP1B FKBP4 FLT3 FLT3LG FOLR1 FOLR3 FRZB FUCA1 GBP2 GCG GDF15 GDF2 GFAP GFER GFRA1 GGH GH1 GH2 GHRHR GHRL GLO1 GLRX GMPR GNE GOLM2 GP2 GPC5 GPKOW GRK5 GSAP GSTP1 GZMA GZMB HAGH HEBP1 HGS HK2 HMBS HPGDS HS6ST1 HSD11B1 HSPB1 HSPB6 HYOU1 ICAM2 ICAM3 ICAM4 ICOSLG IDI2 IFNLR1 IGFBP1 IGFBP7 IGFBPL1 IKBKG IKZF2 IL10 IL12B IL17A IL17F IL18RAP IL1R2 IL1RAP IL20 IL22RA1 IL24 IL34 IL3RA IL4 IL5 INHBC ITGA11 ITGB1BP2 ITGB2 JAM2 JCHAIN KCNIP4 KIR3DL1 KLB KLK1 KLK10 KLK12 KLK13 KLK14 KLK4 KLK8 KLRD1 KRT5 KYNU L1CAM LAG3 LAMP2 LAMP3 LAP3 LAT LBP LBR LCN2 LDLR LGALS3 LGALS4 LPL LRP11 LSM1 LTA4H LTBP2 LY75 LY9 LYAR LYN LYPD3 LYPD8 MANF MAPK9 MAPT MAVS MB MDGA1 MEGF9 MEP1B MET METAP2 MFAP3 MFAP5 MFGE8 MLN MMP10 MMP12 MMP13 MMP9 MPI MSMB MSR1 MTPN MUC13 MUC16 MYO9B MYOC MZB1 NAAA NCAN NCR1 NDUFS6 NEFL NFATC1 NME3 NOS3 NPM1 NPTN NPTXR NRP2 NTF3 NTRK3 NUDT2 OLR1 OSM OXT PADI2 PADI4 PAEP PAK4 PAPPA PARP1 PCSK9 PDCD1 PDCD6 PDLIM7 PGF PGLYRP1 PKLR PLA2G10 PLA2G15 PLA2G1B PLA2G2A PLAT PLIN1 PLTP PLXNB2 PMVK PNLIPRP2 PNPT1 PODXL PON2 PPY PRCP PRDX1 PRDX5 PRDX6 PRL PROC PRSS2 PRSS8 PRTG PSG1 PSMA1 PSRC1 PTPN6 PTPRN2 PTX3 QPCT RAB6B RAD23B RANGAP1 REN RET RETN RGMA RGS8 RUVBL1 SCARF2 SCGB1A1 SCGB3A2 SCP2 SCRN1 SDC1 SDC4 SELE SELPLG SEMA7A SEPTIN9 SERPINA11 SERPINA12 SERPINA9 SERPINB5 SERPINE1 SESTD1 SF3B4 SFTPA1 SFTPD SIRT5 SIT1 SLAMF7 SMAD5 SMARCA2 SNCG SOST SPINK4 SPINK5 SPINK6 SPINT1 SPOCK1 SPP1 STC1 STC2 STK11 SULT2A1 SUSD2 TCL1A TFF1 TFF3 TFPI TFPI2 TFRC TGFBR3 TGM2 THBS2 THBS4 TIMD4 TINAGL1 TLR3 TMPRSS5 TNF TNFRSF10C TNFRSF11B TNFRSF13B TNFRSF8 TNFRSF9 TNFSF10 TNFSF13B TNNI3 TNR TP53INP1 TPPP3 TPSAB1 TRAF2 TREM2 TRIM21 TRIM5 TSLP TSPAN1 TST UBAC1 UXS1 VASN VCAM1 VEGFD VIM VSTM1 VTCN1 VWF WASF3 WFDC2 WFIKKN2 WIF1 WWP2 XG XPNPEP2 YES1

Column: 41467_2023_Article_39765.pdf-43-WFDC2
Genes (85): ADA ADAMTS13 APEX1 ARNT ATP5PO ATP6V1D BCAN BGN CCL2 CD22 CD33 CD5 CDH17 CDH3 CEACAM5 CELA3A CHRDL2 CNTN5 CPB1 CRTAC1 CST5 CXCL13 CXCL9 DCXR DLK1 DNAJB8 DNER DPT FAP FCER2 FCGR3B FCRL2 FKBP1B FKBP4 FLT3 FLT3LG GCG GFAP HAGH HS6ST1 ICAM3 ICAM4 IGFBP1 IL18RAP IL1RAP IL20 IL5 ITGB2 KLK12 LAG3 LAMP2 LCN2 LTA4H LY75 MMP12 MMP9 MZB1 NEFL NPM1 PADI4 PAEP PLA2G10 PLA2G7 PLAT PLXNB2 PRDX5 PRDX6 PSG1 PSPN QPCT RGMA RUVBL1 SERPINA11 SERPINA9 SLAMF7 SSC5D STC1 TCL1A TFRC TNFRSF10C TNFSF13B TRIM5 VEGFD VTCN1 WFIKKN1

Column: 41467_2023_Article_39765.pdf-43-Unnamed_3
Genes (11): CD244 CEACAM5 CNTN5 CXCL9 DNER GFAP GLO1 PAEP PLAT PRTG TCL1A

Column: 41467_2023_Article_39765.pdf-46-IL18RAP
Genes (14): AGER CD34 CD6 CHRDL2 CRNN CXCL6 DNER FAP FCER2 FCGR3B GLO1 IL20 LYPD3 MFAP5
